Gene lists read by software from the paper's tables and supplementary files (Rummagene). Names were converted to human gene symbols, whatever the organism studied; row order is not kept.

Genes (5): CYP1A1, NQO1, COMT, GADD45B, ERCC5
Column: 1471-2105-6-S2-S4.nxml--SNPs
Caption: to be a cancer case than a control case. Results are given in Table **4**  Statistically significant 2-SNP patterns relevant to esophageal squamous cell carcinoma. In 2000 runs of 10-fold cross-validation, 52 2-SNP patterns were found to be esophageal cancer relevant. They had frequencies greater than the critical value of 0.00024 at the 5% level of significance (P < 0.05). By applying these 2-SNP patterns to the SNP data set, 15 2-SNP patterns have 95% confidence intervals (CIs) whose upper and lower limits not cross with OR = 1GeneGADD45BCOMTERCC2CYP1A2ERCC5

Genes (8): GADD45B, GPX1, COMT, ERCC2, CYP1A1, ERCC5, CYP1A2, NQO1
Column: 1471-2105-6-S2-S4.nxml--SNP_site

Genes (5): COMT, GADD45B, ERCC5, CYP1A2, ERCC2
Column: 1471-2105-6-S2-S4.nxml--Unnamed_6

Paper: PMC1637030
